Paper: PMC12240862 (part 3 of 5)
Source: Rummagene, which extracts columns of genes from supplementary tables. Genes are given as human symbols even where the study used another organism, and not in the table's order.

Column: 41380_2025_2932_MOESM2_ESM.xlsx-Table_S31-Supplementary_Table_31_Genes_mapped_to_candidate_SNPs_within_genomic_loci_for_fractional_anisotropy_FA_conditioned_on_depression
Genes (1966): AAAS, AAGAB, AARS1, AARS2, ABCD4, ABCF2, ABHD1, ABHD14B, ABHD15, ABHD2, ABI2, ABRACL, ACAD8, ACBD4, ACLY, ACP2, ACSF3, ACTMAP, ACTN4, ACTR1A, ACTR1B, ACTR3C, ACTR6, ACYP1, ADAM11, ADAM12, ADAM15, ADAM29, ADAMTS6, ADAR, ADCY8, ADGRE3, ADPGK, ADSS2, AFAP1, AGAP3, AGBL5, AGFG1, AGGF1, AGTPBP1, AKAP1, AKAP10, AKAP12, AKT2, AKT3, ALAS1, ALDH1A2, ALDH2, ALDOA, ALG10B, ALG9, ALKBH2, ALS2, AMDHD2, AMHR2, AMIGO3, AMPD3, AMT, AMZ1, ANAPC13, ANAPC15, ANAPC5, ANKHD1, ANKHD1-EIF4EBP3, ANKRD11, ANKRD13B, ANKRD36, ANKRD42, ANKRD54, ANKRD9, ANKS1B, ANO4, ANO9, ANP32A, AOC2, AOC3, AOPEP, AP1B1, AP2S1, AP4B1, AP4S1, APAF1, APBB2, APBB3, APEH, APH1B, APOA5, APOBEC3C, APOC1, APOE, APOLD1, AREL1, ARF4, ARFGEF2, ARFRP1, ARGLU1, ARHGAP19, ARHGAP20, ARHGAP22, ARHGAP27, ARHGAP33, ARHGAP35, ARHGDIA, ARHGEF11, ARHGEF18, ARHGEF3, ARHGEF39, ARID3C, ARIH2, ARL16, ARL17A, ARL17B, ARL3, ARL4D, ARL6IP6, ARMC2, ARMC6, ARMH1, ARPC5, ARTN, ARVCF, AS3MT, ASAP1, ASB5, ASB8, ASCC3, ASF1B, ASIC3, ASPDH, ASPHD1, ASPSCR1, ASS1, ATF7, ATF7-NPFF, ATP5MC2, ATP5MJ, ATP5MK, ATRAID, ATRIP, ATXN2, ATXN2L, B4GAT1, BACE2, BAG5, BAIAP2L2, BARHL2, BBS1, BCAN, BCAT1, BCAT2, BCKDHA, BCL2, BCL7C, BCO2, BET1L, BHLHE40, BHMT2, BICD1, BICRA, BIN3, BLMH, BLOC1S3, BLTP1, BLTP3B, BMI1, BNIP3L, BOLA2, BORCS5, BORCS7, BPI, BPTF, BRAP, BRCA1, BRME1, BRMS1, BSN, BST2, BTBD1, BTBD8, BTF3L4, BUD13, C10orf71, C10orf95, C11orf52, C15orf40, C16orf95, C17orf58, C18orf21, C18orf54, C19orf47, C19orf67, C1QL1, C1QTNF4, C1orf116, C1orf146, C1orf162, C1orf210, C1orf50, C22orf23, C2CD3, C2CD4D, C2orf69, C3orf62, C8orf58, CA14, CA9, CABLES2, CACNA2D2, CACNB2, CACNB3, CAD, CALCOCO1, CALHM1, CALHM2, CALHM3, CALM3, CALML4, CAMK4, CAMKV, CAMP, CAMTA1, CANX, CAPN12, CAPN15, CAPNS1, CAPS, CAPZA1, CARF, CASQ1, CASTOR1, CATSPER2, CATSPERE, CAVIN1, CAVIN3, CBX5, CBY3, CC2D1A, CCDC107, CCDC116, CCDC137, CCDC157, CCDC184, CCDC188, CCDC24, CCDC30, CCDC32, CCDC43, CCDC51, CCDC71, CCDC73, CCDC88C, CCDC89, CCDC9, CCDC90B, CCDC92, CCKBR, CCNDBP1, CCNF, CCNH, CCR8, CCS, CD14, CD248, CD2BP2, CD34, CD46, CD68, CD72, CDC20, CDC23, CDC25A, CDC25C, CDC42EP1, CDC7, CDCA2, CDH15, CDHR4, CDIPT, CDK10, CDK5, CDKN1B, CDKN2A, CDKN2C, CELA3A, CELSR3, CENPK, CENPW, CEP120, CEP170, CEP44, CEP57L1, CEP63, CEP68, CETN3, CFAP119, CFAP141, CFAP43, CFAP45, CFAP57, CFAP68, CGREF1, CHD3, CHD7, CHIC2, CHID1, CHMP1A, CHMP7, CHN2, CHP1, CHPF2, CHST12, CHTF18, CHTF8, CIAO2A, CIAO3, CIMAP1A, CIMIP2B, CIMIP7, CISH, CITED2, CKAP4, CKB, CKMT1A, CKMT1B, CLASRP, CLCF1, CLCN7, CLDN1, CLDN16, CLEC18A, CLEC18C, CLHC1, CLK1, CLN6, CLPTM1, CLTA, CNGA3, CNIH2, CNNM2, CNP, CNTD1, CNTN2, CNTNAP1, COA3, COA4, COA5, COA7, COA8, COG4, COG6, COL14A1, COL17A1, COL23A1, COL2A1, COMMD3, COMMD3-BMI1, COMT, COPA, COPB1, COPRS, CORO1C, CORO6, COX19, COX6B1, CPD, CPNE7, CPNE8, CPSF6, CPT2, CPVL, CR1L, CRB1, CRB2, CRB3, CREB1, CREB3, CREB3L4, CREBZF, CRHR1, CRLF1, CRTC1, CRYAB, CSAD, CSE1L, CSK, CSKMT, CSNK1E, CSNK1G1, CSNK1G3, CTF1, CTNNA1, CTNNBL1, CTSF, CTSW, CTTNBP2NL, CUEDC1, CUEDC2, CUX1, CWC27, CX3CR1, CXXC5, CYB561D2, CYB5B, CYP17A1, CYP20A1, CYRIB, CYSTM1, CZIB, DAAM1, DAAM2, DACT1, DACT3, DAG1, DAGLA, DALRD3, DAO, DAPK2, DARS1, DBF4B, DBNDD1, DCAF15, DCAF5, DCAF8, DCAKD, DCDC1, DCLRE1B, DCST1, DCST2, DCTN3, DDX17, DDX19B, DDX21, DDX27, DDX39A, DDX6, DEAF1, DEF8, DEGS2, DENND1B, DENND4B, DEPDC1B, DEPDC4, DEPDC5, DEPTOR, DGCR8, DGKQ, DGKZ, DHCR7, DHRS13, DHX34, DHX58, DHX8, DIMT1, DIPK1A, DIXDC1, DLG2, DLL3, DLST, DMAC2, DMC1, DMPK, DMRTA2, DMWD, DMXL1, DNA2, DNAAF19, DNAJC1, DNAJC11, DNAJC18, DNAJC24, DNAJC5G, DNAJC7, DND1, DNM1L, DOCK9, DPEP1, DPM3, DPP3, DPYSL2, DPYSL5, DRC4, DRC8, DRG1, DSCC1, DSTYK, DUS3L, DUSP16, DUSP18, DUSP26, DUSP8, DYNLL2, DYNLT5, DYRK3, E2F7, EBF1, EBF2, EBF3, EBNA1BP2, ECT2L, EDRF1, EEF1AKMT2, EEF1B2, EEF1G, EEF2, EFCAB13, EFCAB5, EFEMP2, EFNA1, EFNA3, EFNA4, EFNA4-EFNA3, EFNA5, EFNB2, EFTUD2, EGFR, EGR1, EHHADH, EID2, EID2B, EIF1B, EIF2B2, EIF2B4, EIF2D, EIF3J, EIF3K, EIF3L, EIF3M, EIF4EBP3, EIF4ENIF1, EIF4G3, EIF5, ELL, ELL3, ELOVL1, ELOVL3, ELOVL7, ELP2, EMC10, EMILIN1, EML1, EML2, EML6, ENO4, EOGT, EPB41L4A, EPHA3, EPHB1, EPHX4, EPS15, ERC1, ERCC6L2, ERCC8, ERH, ERICH4, ERMAP, ERP29, ESPL1, ESS2, ETFBKMT, ETFDH, ETNK1, ETV2, EVI5, EXD1, EXOG, EXOSC2, EXOSC4, EXOSC6, FADS1, FADS2, FADS3, FAF1, FAM117B, FAM168A, FAM171A2, FAM180B, FAM187A, FAM216A, FAM221B, FAM43A, FAM53B, FAM78A, FAM89B, FANCA, FANCC, FANCG, FAR1, FARP1, FASTK, FASTKD2, FBRS, FBXL15, FBXL19, FBXO22, FBXO46, FBXO7, FBXO8, FCER2, FCF1, FCHO1, FDXACB1, FEM1B, FEN1, FGD4, FGF9, FHL5, FIP1L1, FIS1, FKBP10, FKBP8, FKRP, FLAD1, FLNB, FMNL1, FMNL2, FMOD, FNBP4, FNIP2, FOLR3, FOS, FOSB, FOXA3, FOXJ3, FOXN4, FOXO1, FOXO3, FOXP1, FOXP2, FRAT1, FRAT2, FREY1, FRMD4B, FRMD5, FSCN2, FSHR, FTCDNL1, FTL, FUBP3, FUT2, FUT5, FUT9, FXR2, FXYD1, FYN, FZD2, G6PC3, GAL3ST1, GALR3, GAP43, GAS2L1, GAS2L3, GAST, GBA1, GBA2, GBF1, GBX1, GCA, GCAT, GDF15, GDPD3, GFAP, GFI1, GGA1, GHDC, GIMAP8, GINM1, GIPR, GIT1, GJC1, GKAP1, GLMN, GLRA3, GMFG, GMNC, GMPPB, GNA12, GNAI2, GNAT1, GNG8, GNGT2, GOLGA6L9, GOLM2, GOSR1, GPAA1, GPATCH11, GPATCH4, GPC5, GPN3, GPR18, GPR19, GPR21, GPR4, GPR63, GPR84, GPT, GPX1, GRINA, GRIP1, GRK2, GRM5, GRN, GSC2, GSTO1, GSTO2, GSX2, GTF3C2, GTF3C6, GTPBP1, GYS1, H1-0, HABP4, HAP1, HARS1, HARS2, HAUS8, HAX1, HBEGF, HBQ1, HCRT, HCST, HDAC9, HDDC2, HDGF, HEATR1, HECA, HECTD4, HELQ, HEMK1, HERC1, HERC4, HEXIM2, HEY2, HGS, HIGD1B, HINT2, HINT3, HIPK1, HIRIP3, HNF4G, HNRNPA0, HNRNPA1, HNRNPH1, HNRNPK, HOMER1, HOXC4, HP1BP3, HPS6, HRCT1, HSD17B14, HSD17B3, HSPB2, HSPB6, HTR1A, HYAL1, HYAL2, HYAL3, HYI, HYPK, ICA1L, ID4, IDNK, IER2, IFI35, IFRD2, IFT22, IFT38, IGF1R, IGFBP2, IGFBP5, IGFBP6, IGFL4, IGFLR1, IGIP, IGSF3, IGSF8, IGSF9B, IHO1, IK, IKBIP, IL17C, IL17RD, IL1RAP, IL20RA, IL20RB, INA, INAFM1, INKA1, INO80E, INPP5J, INSR, INTS3, IP6K1, IP6K2, IPO11, IQCH, IQGAP3, IRF2BP1, ISCA2, ISCU, ISG20L2, ISOC1, ISYNA1, ITGA11, ITGB7, IVD, JAG1, JAK1, JAM3, JPH1, JTB, KANSL1, KAT2A, KATNA1, KBTBD4, KCNAB1, KCNH4, KCNH7, KCNJ10, KCNJ9, KCNN1, KCNN3, KCNS1, KCTD18, KCTD9, KDM2A, KDM2B, KDM3B, KDM4A, KDM4B, KHK, KIAA0825, KIAA1614, KIAA1755, KIF17, KIF18B, KIF22, KIF26A, KIF27, KIF2A, KIF6, KIFBP, KIRREL2, KLC1, KLF3, KLF7, KLHDC8B, KLHL10, KLHL11, KLHL24, KMT2B, KNTC1, KPNA2, KPNB1, KRABD3, KREMEN1, KRT86, KRTAP5-3, KRTAP5-4, KRTAP5-5, KRTAP9-9, KRTCAP2, KSR2, KTI12, KXD1, KY, L3HYPDH, LAMB2, LAMC1, LAMC2, LATS1, LAYN, LBHD1, LCMT1, LCMT2, LDB1, LEKR1, LENEP, LGALS7, LGALS8, LGALS9B, LGALSL, LHPP, LHX2, LHX9, LIF, LIMK2, LIN37, LINGO4, LKAAEAR1, LMF1, LMNA, LNX1, LOXL2, LPAR1, LRFN4, LRP11, LRP6, LRRC25, LRRC37A, LRRC37A2, LRRC37A3, LRRC61, LRRC71, LRRN2, LRRTM2, LSMEM2, LTAP1, LTBP1, LTBP2, LTO1, LUC7L, LURAP1L, LYZ, LZTR1, MAD1L1, MADD, MAF1, MAFF, MAGI3, MAGOH, MAIP1, MAK16, MAML1, MAMSTR, MAN2A1, MAN2C1, MANF, MANSC1, MAP1A, MAP2K5, MAP2K7, MAP3K10, MAP3K12, MAP3K13, MAP4K1, MAP6D1, MAPDA, MAPK3, MAPK8IP1, MAPK9, MAPKAPK3, MAPKAPK5, MAPRE2, MAPRE3, MAPT, MARCHF4, MARK3, MAST1, MAST2, MAST4, MATR3, MAZ, MBLAC2, MBNL2, MC1R, MCF2L, MDGA1, MDH1, MDH1B, MDM4, MED24, MED29, MED8, MEIOC, MEIOSIN, MEIS3, METRN, METTL25B, MFAP1, MGAT4A, MGAT4B, MGMT, MICAL1, MICALL1, MICU2, MIEF1, MIEF2, MINDY2, MISP3, MITD1, MKKS, MKLN1, MLH3, MLLT1, MLLT10, MLST8, MLXIP, MMACHC, MOBP, MON1A, MORN3, MOV10, MPDU1, MPDZ, MPHOSPH9, MPI, MPL, MPPED1, MPV17, MPV17L2, MRI1, MRM2, MRNIP, MRPL28, MRPL30, MRPL34, MRPL48, MRPL9, MRPS12, MRPS18C, MRPS23, MSH2, MSH6, MSL2, MST1, MST1R, MSTO1, MTA2, MTAP, MTCH2, MTFP1, MTIF2, MTMR3, MTRF1, MTRFR, MUC1, MUC3A, MUSK, MVB12A, MVP, MYBPC2, MYBPC3, MYG1, MYL11, MYL4, MYPOP, MYRF, MYRIP, MZB1, NAA25, NAA35, NAA38, NAA80, NADSYN1, NANOS2, NAV2, NAXE, NBEAL1, NBR1, NCAM1, NCAN, NCEH1, NCK1, NCKAP5, NCKIPSD, NCOA3, NCOA7, NCOR2, NCSTN, NDUFA11, NDUFA2, NDUFAF2, NDUFAF3, NDUFB10, NDUFB7, NDUFS1, NDUFS3, NDUFV1, NEBL, NEDD4, NEK9, NELL2, NEURL1, NF2, NFASC, NFAT5, NFATC2IP, NFKBID, NHLRC4, NICN1, NINJ1, NIPSNAP1, NKAPD1, NKIRAS2, NKX3-1, NLN, NMB, NME4, NME6, NMNAT2, NMT1, NNAT, NOB1, NPAS1, NPAS3, NPAS4, NPC2, NPEPPS, NPFF, NPHS1, NPIPB11, NPIPB12, NPIPB13, NPLOC4, NPR2, NPRL2, NPTXR, NQO1, NR1H3, NR2F6, NR4A1, NRBP1, NRBP2, NRDC, NREP, NRG2, NSF, NSRP1, NSUN4, NT5C2, NT5C3B, NTN5, NUAK1, NUAK2, NUBP2, NUDT1, NUFIP2, NUP160, NUP43, NUPR1, NXPH3, OASL, OAZ3, OIP5, OPA3, OPRL1, OR13J1, OSBP2, OSBPL8, OSBPL9, OSM, OST4, OSTC, OSTN, OTP, OTX1, OXLD1, P2RX4, P3H2, P3H4, P4HA3, P4HTM, PAAF1, PACS1, PAF1, PAFAH1B2, PAIP2, PAK4, PAPPA2, PARD6B, PARP10, PATZ1, PAWR, PAX5, PBOV1, PC, PCCB, PCDHA1, PCDHA10, PCDHA11, PCDHA12, PCDHA13, PCDHA2, PCDHA3, PCDHA4, PCDHA5, PCDHA6, PCDHA7, PCDHA8, PCDHA9, PCDHAC1, PCDHAC2, PCDHB10, PCDHGA11, PCDHGA12, PCDHGB1, PCDHGB7, PCDHGC4, PCDHGC5, PCGF6, PCIF1, PCMT1, PDCD11, PDCD7, PDCL, PDE12, PDE6G, PDE8A, PDE8B, PDGFA, PDGFRA, PDHA2, PDIA3, PDPR, PDXP, PDZD7, PEA15, PEAR1, PEBP1, PEDS1, PEDS1-UBE2V1, PELI1, PER3, PES1, PEX11G, PEX16, PEX19, PEX2, PFDN1, PFDN5, PFKFB2, PFKFB4, PGA5, PGAP6, PGF, PGLYRP1, PGPEP1, PHF21A, PHKG2, PHOSPHO1, PI4KA, PI4KB, PICK1, PIEZO1, PIGH, PIH1D2, PIK3C2B, PIK3IP1, PIP5K1A, PISD, PITPNB, PITX3, PKDCC, PKHD1, PLA2G4F, PLA2G6, PLCD3, PLCH2, PLD1, PLD3, PLEC, PLEKHB1, PLEKHG1, PLEKHM1, PLOD3, PLPP7, PLXNA2, PLXNB1, PM20D1, PNMA2, PNPLA5, PODNL1, POFUT3, POGZ, POLI, POLR2F, POLR3K, POMGNT1, POMT1, POP5, PPARGC1A, PPCDC, PPCS, PPIH, PPIL2, PPIL4, PPIL6, PPIP5K1, PPM1F, PPM1M, PPME1, PPP1CC, PPP1R13B, PPP1R15B, PPP1R16A, PPP1R21, PPP2R1B, PPP2R3A, PPP4C, PPP4R3A, PPRC1, PPWD1, PRCC, PRDM12, PRDM16, PRDM5, PRDM6, PREB, PREX1, PRKACA, PRKAR2A, PRKD2, PRMT2IP, PRMT3, PROB1, PROK2, PROSER3, PRPF40A, PRR14, PRR15, PRR36, PRRG4, PSEN1, PSMB4, PSMC4, PSMD13, PSMD14, PSMD9, PTCH1, PTGES3L, PTGES3L-AARSD1, PTGR1, PTGR3, PTPN1, PTPN23, PTPRF, PTPRJ, PTPRK, PTPRS, PUF60, PURA, PYGB, PYGO2, QARS1, QNG1, QPCTL, QRICH1, QSER1, QTMAN, R3HCC1, RAB13, RAB4B, RAB5C, RAB6A, RAB8B, RABGAP1, RAD54L2, RAD9A, RAET1G, RANBP1, RAP1B, RAP1GAP, RAPGEF2, RAPSN, RARA, RASAL1, RASIP1, RASSF1, RAVER2, RBBP5, RBBP6, RBM42, RBM4B, RBM5, RBM6, RC3H2, RCE1, REEP2, RELN, REPIN1, REPS1, RESF1, REX1BD, RFC5, RFX2, RFX3, RFX5, RGP1, RGS19, RHBDD3, RHBDF1, RHEB, RHOA, RHOBTB2, RHOC, RIC8A, RIC8B, RIIAD1, RIN1, RLBP1, RMDN3, RMI1, RND2, RNF111, RNF114, RNF123, RNF130, RNF151, RNF180, RNF185, RNF215, RNF217, RNF220, RNF34, RNF40, RNFT1, RNH1, ROBO2, ROBO3, ROBO4, RPAP2, RPAP3, RPEL1, RPL13, RPL14, RPL18, RPL29, RPL37A, RPL5, RPL6, RPRD1B, RPS12, RPS17, RPS2, RPS21, RPS6KB1, RPS6KL1, RPSA, RPUSD1, RRAS, RRAS2, RRM2, RRP12, RSPH3, RSRC2, RTBDN, RTCB, RTN1, RTN4, RTN4R, RUFY1, RUNDC1, RUNDC3A, RUNX2, RUVBL2, S100A10, S100A2, SACS, SALL1, SAMD4B, SART3, SATB2, SAXO2, SAXO6, SBSN, SCAF1, SCAMP1, SCAMP2, SCAMP5, SCFD1, SCFD2, SCGB1C1, SCGB1D4, SCN11A, SCPEP1, SCRN2, SCT, SDCCAG8, SDF2L1, SDHAF1, SDK1, SEC14L2, SEC14L3, SEC14L6, SEC61G, SELENOM, SEMA3A, SEMA3D, SEMA3F, SEMA6A, SEPHS2, SEPTIN1, SEPTIN10, SEPTIN5, SERF2, SERINC4, SERINC5, SERTAD2, SESN1, SETMAR, SEZ6, SEZ6L2, SF3B2, SF3B3, SFI1, SFR1, SFXN2, SFXN3, SGCB, SGCG, SGIP1, SGTB, SH2B2, SH3BP1, SH3PXD2A, SH3RF3, SHBG, SHCBP1L, SHISA5, SHLD3, SHTN1, SIDT2, SIK2, SIK3, SIL1, SIN3B, SINHCAF, SIRT1, SIRT3, SIRT4, SIT1, SIX3, SIX5, SKIDA1, SKOR1, SLA, SLC13A3, SLC16A1, SLC16A8, SLC17A8, SLC18B1, SLC19A3, SLC1A5, SLC23A1, SLC25A1, SLC25A20, SLC25A23, SLC25A3, SLC25A38, SLC25A39, SLC25A41, SLC26A1, SLC26A6, SLC27A1, SLC27A6, SLC28A3, SLC2A1, SLC2A10, SLC30A3, SLC33A2, SLC35A4, SLC35E4, SLC35G2, SLC39A1, SLC39A13, SLC39A6, SLC39A8, SLC39A9, SLC41A1, SLC45A1, SLC4A2, SLC4A9, SLC50A1, SLC5A11, SLC5A6, SLC61A1, SLC68A1, SLC6A4, SLC8A1, SLC8A2, SLF1, SLIT1, SLK, SLMAP, SLX1B, SLX4IP, SMAD3, SMARCAL1, SMARCD3, SMIM28, SMPD2, SMUG1, SMURF2, SNAP25, SNRNP25, SNRPA, SNRPD2, SNUPN, SNX1, SNX13, SNX17, SNX27, SOAT2, SOD3, SOWAHC, SOX10, SOX15, SOX8, SP1, SP7, SPAG6, SPAG8, SPATA13, SPATA18, SPATA24, SPATA2L, SPATA32, SPATA33, SPATA4, SPATC1, SPATS2L, SPCS3, SPECC1, SPESP1, SPG21, SPG7, SPHK2, SPI1, SPIRE2, SPMIP2, SPNS1, SPOP, SPPL2C, SPRY2, SPRYD3, SPTBN1, SPTBN5, SRA1, SRCAP, SREBF1, SREK1IP1, SRP19, SRSF1, SSBP4, SSH1, SSH2, SSH3, SSR3, ST3GAL3, ST7L, STAG1, STARD4, STARD6, STARD9, STAT5B, STAU1, STC1, STH, STK24, STK4, STN1, STOML2, STON1, STON1-GTF2A1L, STOX1, STPG2, STRC, STRN, STRN3, STRN4, STX10, SUDS3, SUFU, SUGP2, SULF2, SUMF1, SUPT3H, SVBP, SVOP, SYMPK, SYNGR1, SYNM, SYT4, SZT2, TAB1, TAF2, TAF7, TAFA3, TAGAP, TAGLN, TAOK2, TAOK3, TARBP2, TBC1D10A, TBC1D10B, TBC1D9B, TBKBP1, TBR1, TBX6, TCF25, TCP11L2, TCTA, TDRD9, TDRKH, TESK1, TET1, TGM5, TGM7, THAP3, THBS3, THOC5, THRA, THSD7B, THYN1, TIE1, TIPE2, TLCD3B, TLN1, TLR10, TLR9, TM9SF2, TMA7, TMBIM4, TMCC2, TMCO6, TMED10, TMED6, TMEM101, TMEM106A, TMEM106C, TMEM115, TMEM116, TMEM120B, TMEM125, TMEM135, TMEM147, TMEM151A, TMEM160, TMEM161B, TMEM167A, TMEM179, TMEM184A, TMEM184B, TMEM214, TMEM220, TMEM25, TMEM258, TMEM263, TMEM53, TMEM59L, TMEM62, TMEM81, TMEM89, TMEM8B, TMIGD1, TMPRSS5, TMPRSS6, TMTC4, TMUB1, TNFRSF10A, TNFRSF19, TNFSF9, TNIK, TNRC6A, TNS2, TOMM20L, TOMM34, TOMM40, TP53, TP53BP1, TP53I13, TP53RK, TPD52L1, TPM1, TPM2, TPM3, TRAFD1, TRAIP, TRAPPC13, TRAPPC4, TRAPPC6A, TREH, TREX1, TRIM23, TRIM33, TRIM46, TRIM54, TRIM8, TRIOBP, TRMT11, TRMT2A, TSACC, TSLP, TTBK2, TTC21A, TTC24, TTC39A, TTI1, TTI2, TTYH3, TUBB3, TUBD1, TUBGCP4, TUFT1, TULP4, TUSC2, TWF2, TXLNB, TXNDC12, TXNL1, TXNRD2, TYROBP, TYRP1, TYW5, U2AF1L4, UBA52, UBA7, UBAC2, UBAP2L, UBE2D2, UBE2L3, UBE2V1, UBE4A, UBQLN1, UBTF, UBXN1, UCHL1, UCN2, UCP2, UFL1, UGP2, ULBP1, ULBP2, ULBP3, ULK3, UMPS, UNC119B, UNC13B, UNC50, UNC5C, UNC5D, UNG, UPF1, UPK1A, UQCC3, UQCRC1, USF1, USF2, USP19, USP22, USP3, USP4, USP46, UTP4, VAMP3, VAT1, VCAN, VCP, VEZF1, VMAC, VNN1, VNN2, VPS18, VPS4B, VPS54, VPS8, VPS9D1, VRK2, VRTN, VSIG10, VSTM2L, WBP1L, WDFY3, WDPCP, WDR12, WDR55, WDR6, WDR7, WDR73, WDR76, WDR86, WDR97, WFIKKN1, WNT2B, WNT3, WNT7A, WNT9B, WSB2, WSCD2, WT1, WWP2, XIRP1, XRCC3, XRCC4, YARS2, YDJC, YEATS4, YIF1A, YJU2B, YLPM1, YOD1, YWHAH, YY1, ZAP70, ZBED3, ZBED6, ZBTB16, ZBTB18, ZBTB26, ZBTB32, ZBTB5, ZBTB6, ZC2HC1C, ZC3H11A, ZC3H12D, ZC3H3, ZCCHC7, ZDBF2, ZDHHC24, ZFHX4, ZFP2, ZFYVE21, ZFYVE26, ZGPAT, ZHX2, ZKSCAN2, ZMAT2, ZMYND10, ZMYND12, ZMYND8, ZNF19, ZNF236, ZNF24, ZNF276, ZNF333, ZNF354A, ZNF358, ZNF385C, ZNF396, ZNF397, ZNF474, ZNF48, ZNF483, ZNF589, ZNF608, ZNF623, ZNF629, ZNF644, ZNF646, ZNF652, ZNF664, ZNF668, ZNF688, ZNF691, ZNF707, ZNF740, ZNF771, ZNF775, ZNF778, ZNF780A, ZNF780B, ZNF783, ZNF785, ZNF862, ZNF879, ZNFX1, ZNHIT1, ZNRD2, ZNRF3, ZPR1, ZSCAN2, ZSCAN29, ZSWIM4, ZSWIM6, ZXDC, ZYG11B
